Source: Rummagene, which extracts columns of genes from supplementary tables. Genes are given as human symbols even where the study used another organism, and not in the table's order.

Genes (12): KIT, NOTCH2, BRCA1, NOTCH4, BRCA2, KDR, NRAS, PDGFRA, BRAF, ALK, HRAS, KEAP1
Column: 13058_2021_1411_MOESM1_ESM.docx-0-AKT1
Caption: After written informed consent, patients were included into the prospective, ethically approved, ALCINA study (NCT02866**1**)  Additional file 1: Supplemental Figure 1. Study workflow. Supplemental Figure 2. Progression free survival of patients under palbociclib and fulvestrant, split by median ctDNA value (median = 382 copies/ml of plasma) at baseline (bsl). Supplemental Table 1. 39 gene panel used for targeted NGS on plasma samples

Genes (12): PTPN11, ERBB2, MAP3K1, RET, ERBB3, PTEN, EGFR, MAP2K4, CTNNB1, PIK3CA, MET, MAP2K1
Column: 13058_2021_1411_MOESM1_ESM.docx-0-KRAS

Genes (12): FGFR2, NOTCH1, NF1, TSC2, FGFR3, TSC1, FBXW7, FGFR1, VHL, MTOR, NFE2L2, TP53
Column: 13058_2021_1411_MOESM1_ESM.docx-0-STK11

Paper: PMC7937332
